Paper: PMC9501891
Gene lists read by software from the paper's tables and supplementary files (Rummagene). Names were converted to human gene symbols, whatever the organism studied; row order is not kept.

Column: Table_1.docx-0-ABCF1
Caption: Click here for additional data file
Genes (49): ADM ADORA2A AKT1 ANGPT2 ARG1 ATM AXL BCL2 BIRC5 BLK BLM BRCA1 BRCA2 BRIP1 BTLA C1QA C1QB CCL13 CCL18 CCL2 CCL20 CCL21 CCL22 CCL4 CCL5 CCL7 CCND1 CCR2 CCR4 CCR5 CD14 CD163 CD19 CD1C CD2 CD209 CD244 CD247 CD27 CD274 CD276 CD28 CD38 CD3D CD3E CD3G CD4 CD40 CD40LG

Column: Table_1.docx-0-CD44
Caption: Click here for additional data file
Genes (49): CD47 CD48 CD6 CD68 CD69 CD70 CD74 CD79A CD79B CD80 CD84 CD86 CD8A CD8B CDKN2A CEACAM3 CMKLR1 CPA3 CSF1R CSF2 CSF2RB CSF3R CTAG1B CTLA4 CTSS CTSW CX3CL1 CX3CR1 CXCL1 CXCL10 CXCL11 CXCL12 CXCL13 CXCL5 CXCL8 CXCL9 CXCR2 CXCR3 CXCR4 CXCR6 CYBB DLL4 EGFR EIF2AK2 ENTPD1 EOMES FAS FASLG FCAR

Column: Table_1.docx-0-FCGR1A
Caption: Click here for additional data file
Genes (49): FCGR2B FCRL2 FGF13 FOXP3 FPR1 FUT4 G6PD GBP1 GNLY GUSB GZMA GZMB GZMH GZMK HAVCR2 HDC HERC6 HIF1A HLA-DMA HLA-DMB HLA-DOA HLA-DOB HLA-DPA1 HLA-DQA2 HLA-DRA HSD11B1 ICAM1 ICOS ICOSLG IDO1 IFI27 IFI35 IFI6 IFIH1 IFIT1 IFIT2 IFIT3 IFITM1 IFITM2 IFNG IL10 IL10RA IL12RB2 IL15 IL17A IL18 IL1A IL1B IL2

Column: Table_1.docx-0-IL21R
Caption: Click here for additional data file
Genes (49): IL2RA IL2RB IL2RG IL4 IL6 IL7R IRF1 IRF4 IRF9 ISG15 ITGA1 ITGAE ITGAL ITGAM ITGAX ITGB2 KIR2DL3 KIR3DL1 KIR3DL2 KLRB1 KLRD1 KLRK1 LAG3 LCK LILRB2 LY9 LYZ MAGEA1 MAGEA12 MAGEA4 MAGEC2 MELK MKI67 MLANA MLH1 MMP9 MRC1 MS4A1 MS4A2 MS4A4A MSH2 MSH6 MTOR MX1 MYC NBN NCAM1 NCR1 NECTIN2

Column: Table_1.docx-0-NFKBIA
Caption: Click here for additional data file
Genes (49): NKG7 NOS2 NT5E OAS1 OAS2 OAS3 PDCD1 PDCD1LG2 PDGFA PDGFB PECAM1 PIK3CA PIK3CD PMS2 PNOC POLR2A PRF1 PSMB10 PSMB9 PTEN PTGER4 PTGS2 PTPN11 PTPRC PVR RAD51 RB1 RORC RUNX3 S100A12 S100A8 S100A9 SDHA SELL SH2D1A SIGLEC5 SLAMF7 SNAI1 SPIB STAT1 STAT3 STAT4 TAP1 TBP TBX21 TCL1A TDO2 TFRC TGFB1

Column: Table_1.docx-0-TIE1
Caption: Click here for additional data file
Genes (38): CXCL2 FCGR3B GZMM HLA-DQA1 HLA-DRB1 HLA-E OAZ1 PF4 PRR5 STK11IP TBC1D10B TIGIT TLR3 TLR7 TLR8 TLR9 TNF TNFRSF14 TNFRSF17 TNFRSF18 TNFRSF1A TNFRSF1B TNFRSF4 TNFRSF9 TNFSF10 TNFSF13B TNFSF18 TNFSF4 TNFSF9 TPSAB1 TRAT1 TWIST1 UBB VCAM1 VEGFA VTCN1 ZAP70 ZEB1
